Paper: PMC6701776
Source: Rummagene, which extracts columns of genes from supplementary tables. Genes are given as human symbols even where the study used another organism, and not in the table's order.

Column: pone.0216442.s003.xlsx-S1-Oligonucleotides_used_for_amplification_of_target_DNA_sequences
Caption: μM of each forward and reverse primer for each tested gene–EEF1A1, ACTB and GAPDH; **S1 Table**  Oligonucleotides used for amplification of target DNA sequences.(XLSX)  Click here for additional data file
Genes (24): VCP, HPRT1, GPS1, REEP5, WNT10A, ABCF1, IRX3, TBP, ASCL2, NUDT13, PSMB4, G6PD, MYOM1, EHMT2, EMC7, RAB7A, ACTB, CANX, GAPDH, POLR2A, ERBB2, VPS72, DUSP15, EEF1A1

Column: pone.0216442.s005.xlsx-S3-Overall_gene_expression_of_reference_genes_across_sample_sets_obtained_by_endpoint_PCRs
Caption: samples. The transcript detection rate varied considerably (11–93%) between different candidate genes (Fig 1A, **S3 Table**)  Overall gene expression of reference genes across sample sets obtained by endpoint PCRs.(XLSX)  Click here for additional data file
Genes (10): EHMT2, VCP, G6PD, PSMB4, HPRT1, RAB7A, REEP5, POLR2A, EMC7, DUSP15
